Paper: PMC8169250
Source: Rummagene, which extracts columns of genes from supplementary tables. Genes are given as human symbols even where the study used another organism, and not in the table's order.

Column: CJGH2021-5596712.nxml--Target
Caption: miRNAs is required to inhibit HCC development, while some miRNAs are increased in HCC (**Table 1**)  Dysregulated miRNAs in HCCGPR39TRIP13IGF-1RPIK3R3FASNEGFRSGK3ST3GALPTENmTOR pathwayIRF1Robo1KLF4FOXO1
Genes (10): EGFR, FASN, FOXO1, GPR39, IRF1, KLF4, PIK3R3, PTEN, SGK3, TRIP13
